Paper: PMC8814405 (part 1 of 2)
Gene lists read by software from the paper's tables and supplementary files (Rummagene). Names were converted to human gene symbols, whatever the organism studied; row order is not kept.

Column: main.nxml--Gene_symbol
Caption: with a 2−ΔΔCt method. Information on primers and on qPCR products is depicted in **Table 1**  Information on primers and on qPCR productsHPRT1ID4PAX7GFRA1RETZBTB16EGR4FGFR3PIWIL4FOXO1STRA8EZH2AGPAT3CLGNPIWIL1REC8
Genes (16): ZBTB16, PAX7, PIWIL1, REC8, EZH2, AGPAT3, FGFR3, STRA8, RET, FOXO1, EGR4, ID4, PIWIL4, HPRT1, GFRA1, CLGN

Column: mmc2.xlsx-Un-SG_vs_Di-SG_a_switch_b-humangene
Caption: Supplemental Table S2List of genes subjected to the A-B/B-A/A-A/B-B change
Genes (181): POGLUT3, LYRM9, CCDC54, DYNLL2, MKS1, ZMPSTE24, IQGAP2, NDUFV2, PTGS2, TPR, SPIRE1, BRIP1, JMY, FCRL5, NTPCR, SLC46A1, MPDZ, DLGAP3, LDLRAD4, MAP3K21, HPSE2, PDE7B, CNNM1, MACF1, ANKRD31, ODR4, GCNT4, SLC35B3, RWDD3, CDC16, ELMOD1, TRPC7, KCNQ5, MIMS1, SYNDIG1, YPEL2, EXPH5, SPMIP5, DUSP14, RNMT, ARHGEF28, F2RL1, CIDEA, ATP13A5, ALKBH8, THBD, CFAP299, GJB3, LGALS9C, AFG3L2, SLC25A16, MOXD1, APCDD1, VPS41, VAPA, NOX4, TXNDC2, AKIRIN1, CCN2, MRPS23, HMGB4, MKLN1, TET1, ODF2L, ATM, NINL, NXN, C11orf65, AATF, CEP76, LGALS9, GLIS3, CHRM3, TANC2, TWSG1, IMPA2, GRM1, PHLDB2, LPO, SLN, ACACA, ANKRD12, SVEP1, ADGRF4, UBE2E2, CSMD2, CLCA4, CD93, CST3, PRKN, ENC1, MTR, SMAP2, NPAT, CENPF, TADA2A, GAS6, PDCD1LG2, RASA3, EDARADD, LRIF1, PLAU, NAPG, SMARCE1, FAM169A, LHX1, ASPH, MICU1, PSMG2, RFX3, MYO16, NEO1, TNFSF13B, RUNX2, UPF3A, RALBP1, SUPT3H, HEATR1, CD2AP, COL9A2, GRIK3, ADARB2, PRELID3A, FOLH1, MPO, NDUFS5, TUBB6, CD96, GJA4, GFM2, ZNF280D, GNAL, C13orf46, NLK, C7orf25, KRT25, INHBA, RGS17, ABR, SHTN1, CRP, LGALS9B, PPP4R1, ACTN2, SMOX, HEXB, DRAM2, PSMB2, RAB31, KSR1, VCL, SPPL2C, MARCHF10, CEPT1, RHBDL2, MPPE1, VWA5A, TIMM22, KRT27, IGLON5, ITGBL1, PCNX2, EPB41, CAP1, TCF12, PDE8B, GCNT1, HECW1, MRPL32, TMEM171, SCAPER, EIF3M, HMCN1, NOS2, DDX10, MAP10, EYA4, BBX, TMCO2, PIK3AP1, KRT10

Column: mmc2.xlsx-Un-SG_vs_Di-SG_a_switch_b-human_symbol
Caption: Supplemental Table S2List of genes subjected to the A-B/B-A/A-A/B-B change
Genes (180): CDC16, ALKBH8, UPF3A, TADA2A, TNFSF13B, ADGRF4, GCNT4, PDCD1LG2, DRAM2, CD93, LYRM9, ADARB2, PDE8B, DDX10, C7orf25, SMOX, FAM169A, TRPC7, ANKRD31, MKLN1, GCNT1, EYA4, JMY, AATF, ZNF280D, CIDEA, CCN2, MRPL32, F2RL1, EIF3M, KCNQ5, CSMD2, CD2AP, HECW1, MPDZ, SPPL2C, AFG3L2, HEXB, PIK3AP1, GFM2, TUBB6, THBD, CST3, KRT25, KRT27, PRELID3A, GRIK3, LGALS9C, TMCO2, SVEP1, SMAP2, GNAL, CRP, SLN, GJB3, IQGAP2, RGS17, MIMS1, SCAPER, NPAT, TWSG1, SMARCE1, LRIF1, MPO, TXNDC2, RALBP1, FOLH1, KRT10, SYNDIG1, VWA5A, LGALS9, GJA4, NOX4, SPIRE1, ATM, PRKN, ACACA, TET1, BBX, YPEL2, C13orf46, NINL, ATP13A5, CLCA4, ZMPSTE24, IGLON5, SLC25A16, MRPS23, LDLRAD4, KSR1, NDUFS5, VPS41, SUPT3H, ODR4, HEATR1, NTPCR, HMCN1, EXPH5, MACF1, ITGBL1, RHBDL2, BRIP1, POGLUT3, LGALS9B, TPR, UBE2E2, SLC46A1, MPPE1, ELMOD1, NLK, MAP10, MYO16, TMEM171, DUSP14, PSMB2, ARHGEF28, CD96, CCDC54, RNMT, ACTN2, RFX3, CEP76, NEO1, TCF12, MOXD1, SPMIP5, SLC35B3, CFAP299, EDARADD, PCNX2, HMGB4, MICU1, MAP3K21, DLGAP3, HPSE2, GAS6, GLIS3, AKIRIN1, LPO, MKS1, C11orf65, PTGS2, ASPH, APCDD1, LHX1, TIMM22, NDUFV2, FCRL5, IMPA2, CHRM3, DYNLL2, EPB41, PPP4R1, PLAU, MTR, RWDD3, RUNX2, PSMG2, TANC2, NOS2, RASA3, CENPF, ABR, CAP1, SHTN1, PDE7B, VAPA, CEPT1, ENC1, GRM1, COL9A2, ODF2L, NAPG, RAB31, PHLDB2, VCL, INHBA, NXN, ANKRD12, CNNM1

Column: mmc2.xlsx-Un-SG_vs_Di-SG_b_switch_a-humangene; mmc2.xlsx-Un-SG_vs_Di-SG_b_switch_a-human_symbol
Caption: Supplemental Table S2List of genes subjected to the A-B/B-A/A-A/B-B change
Genes (148): DEFB103B, FAM161A, TMEM182, DRAM1, TCTN3, CCDC148, IFT57, OPTC, SPATA31F3, UTP3, CTDSP2, CIMAP2, CHST11, CC2D2B, PIN1, DNAH6, PROKR1, CFAP36, GSG1, GMNN, GALC, CTNNA2, ZBTB37, MEIS1, INTU, SPATA31F1, AFTPH, TDRD3, AKAP13, GALNT3, ARF5, SELENOP, CFAP95, PDCD2, WAPL, BBS7, MCM9, THAP2, BEND5, DPY19L4, TMEM106C, GALM, KCNU1, CIB3, NCEH1, PKP4, MROH7, ACAA2, PPP4R3B, MRPL37, PFKM, SMARCA2, SND1, CYP19A1, STPG4, FTCDNL1, DEMA1, PTAR1, M1AP, CCT4, POLE4, SLC41A2, MSRB3, BLTP3B, DPY19L2, ECHS1, EIF3F, PAOX, EEF1A1, TNP1, SCYL2, SPATA6, COL2A1, TBC1D8, PRELP, PTPN20, ENTPD1, EDDM3A, EDDM3B, SRSF7, RAD54B, TTC7A, CCDC88A, SV2B, DDX47, BMS1, GNB5, CIBAR1, UNC5B, ONECUT1, ACOT11, HERPUD2, DPY19L1, GLDN, DEFB103A, NOPCHAP1, FSBP, EMC4, NUTM1, ATP6V1E2, EXOSC9, FAM32A, FAM234B, ASB8, AIPL1, ANKRD26, DEFB104B, JCHAIN, ARLN, FAM151A, OPN4, FAM184A, ZC3H11D, WDR35, CHIT1, MROH2B, ARMH2, TIMD4, TMBIM4, SUCLG1, CKAP2L, AGPAT5, FUT8, ECT2, FSCN3, PEX13, DNHD1, GLB1L2, SAXO6, RFX8, HHLA2, DIAPH3, BOLL, IGSF11, RUFY3, AP1M1, RC3H1, SLC17A5, DEFB104A, NUP35, FBXL12, COMMD1, MTG1, CENPL, TEX50, C18orf54, SENP1, PIMREG

Column: mmc2.xlsx-Un-SG_vs_Di-SG_a-a_change-humangene
Caption: Supplemental Table S2List of genes subjected to the A-B/B-A/A-A/B-B change
Genes (704): TGFB3, PER2, TMEM87B, DENND2A, TOGARAM1, NEURL1, BZW1, TRIO, XPO4, MPHOSPH10, PAK1, AMACR, NOP14, CLGN, TRMT11, ANAPC10, ALS2, RRP15, HNRNPC, SLC1A7, KIF6, CPT2, FLNC, CFAP184, TAL1, NKD2, NFE2L3, PATL1, ZDHHC13, EPS15L1, FBXO43, PRPF40A, GALNT10, ZSCAN21, POLR1A, SUPT16H, NKX2-5, MTMR12, RGS13, MCM8, USH2A, KDM7A, HTT, LSM11, TBX5, ANKRD33B, ADD1, IFT43, CCN6, RABL3, CACNG3, ELMOD2, DUSP11, NIFK, TDG, CRYM, HNRNPCL3, DIRAS2, SPATA17, FLACC1, TEX261, NOL8, WDR70, PSEN2, SGPP1, C1QTNF2, KDM3A, BCL2L2-PABPN1, TRMT10A, NELFA, CXXC1, IFT54, PLEK2, ACTRT3, VCF1, CALR3, JKAMP, PPP1R42, CCDC150, FAM193A, HAND1, CEP85L, HEY2, SMO, IMMT, EGR4, RAB2B, CNIH3, UCHL5, RMND5A, ERCC3, MTHFD2, MAML3, KLKB1, NDE1, IGSF6, MYH11, TSSK4, SLC22A17, MCEE, DGKD, ENAH, CCT7, LNPK, TAX1BP1, FOXD2, RO60, TM9SF1, CENPP, FANCG, SAG, TRA2A, HCFC2, TOX4, ABHD4, RBM28, AHCYL2, SLC6A19, NVL, CLASP1, PPAN, UQCRC2, OCIAD1, ZYG11B, MTDH, KLHL2, ZBTB18, HIPK2, CRLS1, ZYG11A, TMEM209, C21orf91, METTL3, G3BP1, TBX3, KANSL3, LAPTM4B, SALL2, ORC2, ZMYM2, BCL6, LYSMD4, FAM149A, UQCC6, TPRKB, SUSD3, SLC25A40, ARHGEF25, PRADC1, KLF10, MTERF4, WDR25, MSMO1, NOTO, AOX1, PRSS58, ZMYM5, ZMIZ2, WDR91, ESRRG, RAB33B, UNC13B, TARS1, HMGCS1, ANXA13, L1TD1, ARHGAP9, BCL2L11, GLI1, ZBTB1, NCALD, STXBP5L, IRF5, MBD1, SMKR1, CPA2, ERICH5, DAP, BEGAIN, LBR, PPID, ATOSB, NSD2, CRYL1, EFS, NDUFA8, SAP30L, RAB3GAP2, ADAMTS17, VWA3A, FAM178B, GATM, CCPG1, ARL6IP6, HELZ, REEP1, GFM1, THAP6, ZHX1, TACC3, NUDT4B, CCNYL1, TTLL11, CTXN2, LRRC74A, FGD3, ZNF638, C2orf15, COL5A3, TTLL5, FGFR3, C14orf119, DCAF5, BUB1, FLVCR2, KCTD18, MS4A10, MEST, EIF2S1, ANGPTL1, ZFYVE28, MPC2, HNRNPCL1, ADCY9, PIERCE2, DBF4, LRPAP1, FSTL1, NAA15, MOSMO, RPL26L1, ADCY10, ESRRB, CREBRF, LARP1, MGAT4D, PIP4K2C, NEURL1B, C19orf44, PPIL3, SLC35F5, SPARC, PARP1, GLRX2, PDCD6, CELF6, RETREG1, PPP1R12B, SEMA4C, TINF2, MYO7A, APBA2, RAD18, SDE2, DNAAF4, ZNF706, EPAS1, ASB1, SRP9, NEDD8, TGFB2, HYCC2, UTF1, SPMIP4, AZIN1, CFAP77, SPAG1, LRRIQ4, PABPC1, RNF4, MGAT4A, CPEB2, PIGO, RGS7, ZDHHC20, SOX30, USP8, CROCC2, GPCPD1, DNAI2, GPR135, SYK, ATP6V0A4, NTAQ1, EPN3, MAP1LC3C, ALMS1, HDLBP, LYPLAL1, TNS1, STAMBP, ZC3HAV1, SAXO2, KIF5A, LMO1, NDRG2, POLR3E, MARS1, ANGEL1, CNOT8, MGARP, MARF1, HAUS3, CYP4V2, RGS2, STC2, ATP6V1F, WDR5B, FANCM, CFAP46, LINS1, ANAPC1, KLF13, USP45, AHRR, R3HDM2, FER1L5, LPCAT1, DAD1, LRRC34, GMCL1, MOB4, C2orf78, HNRNPCL4, EPHX1, POLR2K, TERT, ZNF622, BNIP1, NDUFC1, KMO, POLR1H, PLD5, BMERB1, MRPL42, TBC1D14, GRK4, ZAP70, TMA16, TM2D2, KDM4C, CHD8, CASP8, SCNN1B, IARS1, ACTR3, ABCE1, UBR5, LUC7L2, CPA1, PWWP2A, NINJ1, SH3BP2, PARP4, KLHL28, TTC33, RAB15, ZFP36L1, ACTR1B, TMEM238L, HAUS6, TADA2B, PLA2G10, MPHOSPH8, GMPS, ILKAP, TTF1, UBE2T, UHRF2, CHML, COA7, EXD2, ATP6V1D, GMPR2, MPV17L, KLHDC10, PACRGL, OSBP, BLK, PPP1R7, NEDD8-MDP1, OLFML1, DHRS1, MTNAP1, DTX3, PSPC1, SKA1, GLS, KIF26B, HOXD11, ANKRD53, MTARC2, NRF1, DACT1, IL17D, FRYL, C4orf46, MYEF2, DRC11L, MINDY4, MLH1, ZFP57, EEF1AKMT1, CRHR2, RPGRIP1, CHMP3, ERN2, RABGGTA, RRM2B, NOP9, HLTF, LIPT1, TRIM31, FNIP2, PTCD3, PARP12, PDE1B, GPATCH2L, TMEM131, RIC3, ADGRA1, HES6, SNX31, ITPKB, ARHGEF40, CFAP99, SGO2, EXO1, SULT1C4, NICOL1, MOB1A, TNIP2, ZC3H11A, CMPK1, GCC2, STAM2, SLC6A3, HOXA3, MXD4, CDC42BPA, CCDC86, NTAN1, VWA3B, ANKRD42, WDR64, ATP6V0E1, UBN2, PPP1R36, NAV2, COPS5, CYP4A11, SLC12A7, RNF103, SLC4A7, BAZ1A, HECW2, SLBP, CNNM3, MYBL1, ZSCAN31, SETX, ZC3H11B, ZBTB35, UGGT1, CKS2, GDNF, RCHY1, CERS3, CDC73, HILPDA, CCDC136, FAM20B, RTN1, MRPL35, UBE2H, GOLGB1, TSGA10, RBM44, FBXO32, CEP41, VCP, FAN1, HSPA2, CEP97, MRPL22, ASPNAT, CYP4A22, MTARC1, MAP3K7, RNF103-CHMP3, NDUFB2, ZBTB25, PDZD9, SECISBP2, FAM53A, TPPP2, CCNB1, EPHB6, RNF19A, VAMP5, CNIH4, HS6ST1, THG1L, FAM91A1, MSANTD1, LEO1, GEMIN5, LIN9, FKBP7, TKTL2, SSMEM1, RGS18, RIDA, ADCK2, CDK15, TET3, ASB7, RGS22, KCTD3, RGS12, SMYD5, NIPAL4, MAP3K2, CFL2, NDUFB3, STIL, HYCC1, PCF11, SYT9, EEF2K, TMEM129, SRP54, MCCC1, ADAM8, CACNA1G, L3HYPDH, DHRS7, CDR2, UBE3A, TNPO3, ZNF596, PPP1R3E, NSUN7, CZIB, SPMIP2, ADAM19, E2F8, PLEKHA3, ERGIC1, MTMR10, NUP155, CSPP1, GLT8D2, DCTN2, AKAP8L, ANKRD46, PLK1, AMMECR1L, ADRA2B, ADD2, IFT56, CDH24, SPMIP1, MARK1, DOK7, RAMP1, KNDC1, DGUOK, GDPD4, ECHDC2, EIF2AK3, CPA5, SCOC, BBS5, POP1, PGM2, ODF1, IPO4, SPATA31G1, PODN, CPZ, RRN3, PRKCB, CLK1, TSN, TGM1, MAPK4, PNISR, ARIH1, IMPDH1, LPP, STRA8, C5orf34, HINT3, SAP130, FKBP3, CARD19, AQP1, GADD45G, ZC3HC1, IFT88, LIAS, PASK, EFL1, KLHL41, FAT2, CHMP4A, DDIT3, ACIN1, COX5B, DCUN1D1, SLC75A1, MYNN, PPP1R11, POLN, PRPF39, BRINP3, ATP6V1C1, WDR5, ERG28, TMEM192, MIXL1, H3-3A, RNF39, MARCHF7, NIF3L1, HSPE1-MOB4, WARS1, RBM46, CPAP, VAMP8, FH, FMC1, NUDT4, SHQ1, MKRN1, MORN5, SHFL, MBD6, LETM1, GPAT4, NAB1, CEP20, HOXA4, TMEM267, EPM2AIP1, DLK1, FAM177A1, CLPTM1L, CCDC126, TSPAN33, BIN1, DUSP1, TMEM202, DYSF, SLC45A2, ADAMTS12, CHERP, ASB10, KCNS2, PTPN21, VAX2, FBXO41, RNF212B, PCNX4, ACOXL, HNRNPA2B1, TNKS, NFU1, STOML2, HLX, ZNF219, ANGPTL6, KLRG2, SPATA20, CFAP91, PPM1A, WNK2, PDXDC1, GINS4, ADAM9, FAXC, CYREN, AKAP5, FAXDC2, C1orf115, DCAF6, SNED1, DYM, ANKRD39, ELF2, KIF19, CCNJL, GPATCH2, DEGS1, TBC1D1, HNRNPCL2, PALS2, BATF, ETFDH, CHURC1-FNTB, ROPN1L, PAIP2B, OTULIN

Column: mmc2.xlsx-Un-SG_vs_Di-SG_a-a_change-human_symbol
Caption: Supplemental Table S2List of genes subjected to the A-B/B-A/A-A/B-B change
Genes (700): IMMT, ASB7, TRIO, RMND5A, SCNN1B, HES6, KLKB1, H3-3A, CPAP, HOXD11, SLC45A2, CHURC1-FNTB, CFAP99, DGKD, TACC3, ENAH, RAB15, SALL2, ZMYM5, WDR64, IPO4, TNPO3, ZSCAN21, TRMT11, C21orf91, TMEM192, ZDHHC20, MPV17L, AQP1, USP45, LYSMD4, CHMP3, LRRIQ4, MYNN, TRMT10A, MXD4, ADCY10, HELZ, HS6ST1, ATP6V1F, ILKAP, NAA15, KLHDC10, ADAM8, MARF1, LARP1, AKAP8L, ANAPC1, PLEKHA3, DAP, NTAN1, IFT56, NVL, ATOSB, TBX5, NOP9, HAUS3, COL5A3, POLR3E, CFAP46, KDM7A, PSEN2, OCIAD1, ASPNAT, EEF2K, NAV2, IARS1, ELMOD2, PARP1, RBM46, ARHGEF25, SLC25A40, MCCC1, SMKR1, RGS12, C19orf44, ARL6IP6, SYK, IFT43, RABL3, NDUFB3, GLRX2, MCM8, CNNM3, HNRNPCL1, FAM53A, ZMIZ2, GOLGB1, CERS3, SRP54, POLR1H, KCTD3, CFAP77, METTL3, DNAI2, CCNJL, HSPA2, GMPR2, MRPL35, HNRNPCL4, TTLL11, C1orf115, LRRC74A, SAG, BCL2L11, LPCAT1, MS4A10, FAN1, PPP1R11, CSPP1, NDUFB2, EPS15L1, ROPN1L, TSPAN33, TBX3, ORC2, NIF3L1, ANKRD53, PPP1R7, ECHDC2, ZBTB35, L1TD1, CPA1, PABPC1, CEP97, CPEB2, PER2, UQCRC2, COA7, CNIH3, DCTN2, EPN3, GATM, MBD1, IFT88, SPATA17, KDM3A, TMEM209, GPAT4, TMEM202, SECISBP2, LEO1, EFS, BLK, ZHX1, MGAT4A, FAM20B, PAIP2B, CHML, MKRN1, PDCD6, CASP8, KIF26B, SHFL, TEX261, STXBP5L, CRLS1, UBE2T, SRP9, POP1, MPC2, ZC3HC1, ALMS1, GPR135, ACTRT3, MGAT4D, TRIM31, GRK4, ZFP36L1, SNX31, NSUN7, NUDT4B, PATL1, SLC6A3, MIXL1, DYSF, RNF39, FANCG, RIDA, FANCM, TM9SF1, EXO1, XPO4, ZBTB1, ODF1, PDXDC1, FLNC, DCAF5, CEP41, CFAP91, FLACC1, C2orf78, TSSK4, MAP3K7, MORN5, NSD2, PARP4, CLPTM1L, DACT1, RGS2, AOX1, MSMO1, CEP85L, DAD1, NIPAL4, TOX4, NRF1, DHRS7, FAXC, CPA2, REEP1, LPP, TDG, MOB1A, EXD2, PAK1, SULT1C4, LIAS, C4orf46, PIGO, HAND1, KLHL41, PPIL3, FAM178B, PDE1B, TTF1, TARS1, MINDY4, RAB2B, RAMP1, ADAMTS12, TADA2B, ATP6V0E1, WDR5, TKTL2, CMPK1, HLX, ABHD4, FOXD2, CCDC86, KCTD18, C14orf119, FER1L5, SH3BP2, L3HYPDH, SKA1, ZFYVE28, DTX3, PPP1R3E, USP8, SGPP1, ADAMTS17, FGFR3, TBC1D1, FAM149A, CPZ, CCPG1, ZFP57, NDUFA8, GLT8D2, MYO7A, BRINP3, PLK1, NTAQ1, RO60, MRPL22, LIN9, PIP4K2C, TOGARAM1, SGO2, KLRG2, FAT2, CYP4A11, HIPK2, FRYL, CPT2, SEMA4C, RAD18, TINF2, KANSL3, ADRA2B, UQCC6, PPM1A, CROCC2, RAB33B, BAZ1A, UCHL5, NINJ1, CZIB, RTN1, TSN, HNRNPCL3, TNIP2, CELF6, PTCD3, RNF103, NEDD8, MAP1LC3C, TTC33, ANGPTL1, PRSS58, FKBP7, LNPK, WDR91, SPMIP2, ZMYM2, UBR5, SMYD5, OTULIN, SAP30L, AHRR, PPP1R42, CDR2, ALS2, TMEM267, AMMECR1L, HNRNPA2B1, NAB1, ADD1, HOXA3, DCAF6, ACOXL, PRPF40A, OLFML1, UTF1, RETREG1, GADD45G, ZNF706, RNF4, CCDC126, VAMP5, ADD2, LUC7L2, RGS18, PSPC1, CFAP184, PWWP2A, ASB1, FH, EPHX1, UGGT1, ACTR1B, FAM193A, TMA16, ZNF596, SLC6A19, ETFDH, NFE2L3, MAML3, DCUN1D1, PTPN21, ESRRG, EIF2S1, SLC75A1, HCFC2, CACNG3, NICOL1, POLR1A, MGARP, MTMR10, MAPK4, HNRNPCL2, NDUFC1, SAP130, DHRS1, GPCPD1, CCT7, CHD8, EPHB6, CXXC1, STRA8, BCL6, MYH11, IL17D, HNRNPC, TERT, NCALD, LIPT1, IMPDH1, SUPT16H, C2orf15, PPP1R12B, RRM2B, FGD3, VWA3B, PIERCE2, TNS1, SETX, UNC13B, PGM2, ZSCAN31, TMEM129, KLHL28, LRPAP1, FMC1, DLK1, UBN2, MTHFD2, FKBP3, DBF4, CCDC136, IFT54, EEF1AKMT1, SLC22A17, ANXA13, CCN6, FNIP2, UBE2H, PPP1R36, CACNA1G, PLD5, ZBTB18, PRPF39, DIRAS2, TMEM87B, DUSP1, MBD6, MYBL1, STAMBP, CEP20, CDC42BPA, KLF13, HOXA4, MOB4, HSPE1-MOB4, KLF10, RGS7, PDZD9, AKAP5, ABCE1, MAP3K2, FBXO43, KIF6, TSGA10, HEY2, FBXO41, STOML2, NEDD8-MDP1, SMO, AZIN1, HTT, ZC3H11A, CCNB1, WDR25, GLS, RGS13, ADAM19, KIF5A, SLC12A7, CALR3, GEMIN5, ZAP70, PPID, TAL1, CYREN, IGSF6, ITPKB, SPAG1, MTERF4, SLC4A7, UHRF2, SNED1, CDC73, GPATCH2L, ATP6V1C1, SPATA31G1, HMGCS1, VAMP8, CHERP, ERCC3, EPAS1, BZW1, WARS1, MTMR12, DOK7, HLTF, TSTD3P, LYPLAL1, GCC2, CLASP1, GDPD4, SYT9, CNOT8, ZYG11B, TET3, BIN1, HAUS6, KLHL2, MSANTD1, KDM4C, ERGIC1, SDE2, NOTO, R3HDM2, ZBTB25, IRF5, RIC3, NOP14, ACTR3, CHMP4A, NKD2, AHCYL2, RGS22, FAM91A1, MRPL42, OSBP, BATF, ARHGEF40, CPA5, MOSMO, GINS4, TPPP2, RPGRIP1, NFU1, NELFA, G3BP1, CCDC150, TGFB3, MARK1, STIL, PPAN, TM2D2, ATP6V0A4, E2F8, ADCK2, CRHR2, ERICH5, GALNT10, PNISR, RCHY1, ELF2, ZYG11A, JKAMP, CENPP, SLC35F5, STAM2, BEGAIN, CDH24, LSM11, KNDC1, PRADC1, RPL26L1, DUSP11, FAM177A1, POLN, TAX1BP1, TTLL5, RNF103-CHMP3, COX5B, ZC3H11B, COPS5, WDR70, ANKRD42, UBE3A, DRC11L, HYCC2, STC2, DEGS1, BUB1, MPHOSPH8, ZNF219, VWA3A, PLEK2, KCNS2, RABGGTA, PCNX4, PLA2G10, DDIT3, CYP4A22, CREBRF, CARD19, NDE1, LRRC34, ANKRD33B, ANKRD39, APBA2, RNF19A, CNIH4, CLGN, ZDHHC13, CYP4V2, LBR, LETM1, C1QTNF2, PCF11, ACIN1, SPARC, MLH1, KMO, DYM, PASK, SPATA20, NIFK, PACRGL, CCNYL1, CRYL1, EPM2AIP1, DNAAF4, RBM28, PODN, ANKRD46, MTNAP1, KIF19, THG1L, HDLBP, GMPS, CKS2, FAXDC2, VCP, NUDT4, USH2A, MEST, NOL8, TGFB2, SHQ1, TPRKB, VAX2, NKX2-5, TMEM238L, HOMEZ, NEURL1, FLVCR2, ZC3HAV1, TMEM131, ZNF638, NEURL1B, ADCY9, RAB3GAP2, TGM1, AMACR, SOX30, ZNF622, SPMIP4, RRP15, ERN2, GPATCH2, ERG28, ANAPC10, CDK15, DGUOK, SAXO2, PRKCB, TRA2A, GLI1, BBS5, DENND2A, CRYM, MCEE, EGR4, SLBP, ADAM9, LMO1, WNK2, HECW2, SLC1A7, RRN3, NDRG2, EFL1, TNKS, ATP6V1D, ARHGAP9, VCF1, CFL2, CLK1, FBXO32, FSTL1, GMCL1, HINT3, EIF2AK3, MPHOSPH10, RBM44, SCOC, CTXN2, MTDH, RNF212B, GDNF, NUP155, WDR5B, ADGRA1, GFM1, ESRRB, BCL2L2-PABPN1, SUSD3, BNIP1, HYCC1, ANGEL1, HILPDA, ANGPTL6, TBC1D14, C5orf34, MYEF2, LAPTM4B, SSMEM1, BMERB1, POLR2K, LINS1, ARIH1, ASB10, THAP6, PARP12

Column: mmc2.xlsx-Un-SG_vs_Di-SG_b-b_change-humangene
Caption: Supplemental Table S2List of genes subjected to the A-B/B-A/A-A/B-B change
Genes (159): POSTN, SPTA1, TGIF1, BHLHE22, MMD, YES1, LVRN, HLF, ROBO2, MIPOL1, RYR2, MNDA, CCL8, AP3M1, MAGOHB, ATRNL1, ORC5, TTC39C, RIPPLY2, ERCC8, SCG2, JAK1, LAMA1, SYT1, SGCE, ANKRD29, ABCA8, DCLRE1A, L1TD1, MTCL1, RALGAPA1, ADK, TMEM98, PREX2, GATA6, PPP1R17, ISL1, MIGA1, CAP2, MYOM1, CTSL, KLHL1, MTAP, IL15RA, EPB41L3, PTPRK, PCTP, SLIT2, MBD5, COMMD10, ITPRID2, CPNE8, DNAJC6, EPB41L4A, HCN1, THRB, OLR1, RBBP8, ABCA10, NHLRC2, ZZZ3, LHFPL3, KIF21A, TLL1, RELN, BRMS1L, SLC35D4, PGR, IL2RA, ZNF496, RBM24, ABCA5, METTL4, CYP7B1, TBX2, USP33, PRELID3B, FBP1, PRRX1, RMC1, TYMS, DCDC1, NREP, CD1A, IMPACT, VIM, ARHGAP12, OSBPL1A, CTSV, STXBP4, ZBTB14, ABCA6, SCN2A, HACD1, GRIA4, SLC24A3, CDK6, EMB, DMRTA1, ROCK1, DAPK1, TMEM52B, LSAMP, TUT7, COX11, LAMA2, STAM, SKAP1, TRPC6, CCDC141, RSPO3, LUM, MYH13, GABARAPL1, CHRM2, RIN2, DNAJC24, MYO1D, CYYR1, PTPRM, SLC35D2, ENOSF1, CPA6, RAB12, TRIM25, TRPA1, DGKE, TOM1L1, ABCA9, DPYD, FGF10, UTS2B, EMILIN2, DECR1, ST8SIA6, MSC, SPRY2, CCDC50, PPIC, PFKFB3, PDE1A, PEG10, PRKCA, NBN, YTHDC2, SCPEP1, LAMA3, TMEM200C, SMCHD1, LRRC70, CCL2, PTPN12, TRIM58, EYA1, ELP4, RP9, ARHGAP28, OSTN, ETV6

Column: mmc2.xlsx-Un-SG_vs_Di-SG_b-b_change-human_symbol
Caption: Supplemental Table S2List of genes subjected to the A-B/B-A/A-A/B-B change
Genes (158): ORC5, MNDA, PPP1R17, RALGAPA1, TRPA1, LAMA3, SLC35D2, CPA6, ARHGAP12, RP9, RYR2, TMEM200C, SYT1, DAPK1, ABCA9, ITPRID2, RMC1, HACD1, EYA1, LHFPL3, SMCHD1, DMRTA1, SLC35D4, ST8SIA6, ETV6, OSTN, NHLRC2, EMILIN2, TBX2, UTS2B, HLF, ISL1, ROBO2, DPYD, BHLHE22, YES1, ANKRD29, PTPRK, COX11, STAM, PPIC, OLR1, MTAP, SCN2A, PGR, PRRX1, DECR1, PDE1A, TMEM98, NREP, ENOSF1, EMB, MAGOHB, COMMD10, MTCL1, SKAP1, PFKFB3, GATA6, POSTN, ABCA8, MBD5, LRRC70, DCDC1, TYMS, STXBP4, LAMA2, ROCK1, MMD, SCPEP1, MSC, PCTP, ADK, LAMA1, CDK6, TUT7, GABARAPL1, CTSV, MIGA1, SGCE, PREX2, TGIF1, MYOM1, KIF21A, PTPRM, CTSL, TLL1, DNAJC24, SCG2, ATRNL1, EPB41L4A, CHRM2, SLIT2, TRPC6, OSBPL1A, RSPO3, CYYR1, ERCC8, BRMS1L, MYO1D, HCN1, CCDC141, DCLRE1A, RBBP8, SLC24A3, TTC39C, PRELID3B, THRB, IMPACT, LSAMP, PTPN12, DGKE, TMEM52B, DNAJC6, ELP4, L1TD1, IL15RA, CCL2, LUM, TRIM25, ZBTB14, VIM, YTHDC2, RIN2, CYP7B1, METTL4, RBM24, CD1A, ABCA10, TOM1L1, PRKCA, ARHGAP28, AP3M1, LVRN, ABCA5, NBN, RAB12, CCDC50, SPTA1, MYH13, SPRY2, USP33, KLHL1, FBP1, CAP2, ABCA6, EPB41L3, MIPOL1, PEG10, ZNF496, TRIM58, CPNE8, IL2RA, FGF10, JAK1, GRIA4, RELN, RIPPLY2, CCL8

Column: mmc4.xlsx-Un-SG_spe_boun_tpm_40k-symbol
Caption: Supplemental Table S4List of genes harbored in Un-SG- or Di-SG-specific TAD boundaries
Genes (1013): ZC3H8, THG1L, PHF10, AIPL1, TMEFF2, TIGAR, UBP1, UROS, CENPQ, LTAP1, POLG2, SNX24, UQCRQ, KLLN, HYOU1, ABCC11, SLC35G1, SUPV3L1, ACOT4, DPYS, TAOK3, LEMD3, AADACL4, LGALS8, CLPB, SLFNL1, MAP2K4, LSM11, PKP4, LARP7, GLRX3, PEX13, CXCL12, NME8, LPGAT1, AHR, KCNN2, NUDT5, HKDC1, SESN1, LMBR1, SFPQ, MDGA1, TEX36, MBD4, FSTL5, NEK11, TIGD4, FAN1, RNF216, IMMT, MAN2A1, CCT4, AHI1, SLCO6A1, MRPL13, MPHOSPH6, RBM19, TSLIG2, LAX1, DRC2, PRSS2, EFCAB11, FLVCR2, PCNX2, MAP3K13, MOB4, PLAAT1, SLC5A1, CHD5, HS3ST5, CFAP97, RRAD, CDH16, TNNI1, BAZ2B, GRM5, MAIP1, CLMB, BTBD18, SLC30A2, CYBRD1, ZNF483, VPS11, VASN, CENATAC, TTC7A, LRRC3B, GINS2, VOPP1, WDR77, PHLDA1, SLC22A16, PAFAH2, TM2D1, MED22, THUMPD3, RIPOR3, RANBP9, CDC73, IDE, TRAPPC6B, POLR2D, LRMDA, MKS1, ARK2N, UBE2J1, PCK2, ARGLU1, USP43, EIF2AK1, NTPCR, BCCIP, NOLC1, CBR4, ACSS1, PGAP2, CDCA2, TWF1, ZDHHC6, ZNF768, AMMECR1L, SLC35E1, SESTD1, MYSM1, CEP57L1, FBXL20, PIGO, MTFP1, KLHDC2, IFT122, NCOA6, NTRK3, ACADSB, DYDC1, KRT27, TMEM243, SPOCD1, EPCAM, ACSL5, VEGFB, SLC28A3, F2, YIPF5, SHISA9, RBM38, WDR27, GALNT16, UBE2D4, C3orf38, TPP2, STX19, LPO, CTSO, AKAP3, LONP2, TK1, EIF3B, BMP4, PHACTR2, TTC21A, ALG5, PRDM6, RPAP3, PFKFB3, NTNG1, PTCD2, NAE1, ABLIM2, TMEM117, SLC35A3, HIPK1, TNPO3, OSBPL10, WDR17, NRL, PPM1H, NDUFAF5, MAP3K21, DARS2, HSD17B4, ISOC1, GALNT18, AOAH, ADCK1, LCTL, IRGC, FIGN, TTC9B, YIPF7, TARS3, ZNF396, NTRK2, TMEM182, IFT38, FBXO9, SCAF11, WDR43, EEF1D, HOXD13, SCN1B, C2CD2, PLD1, TLE1, HELLS, PARP14, MORF4L1, TWIST1, HOXD10, ANLN, TAF8, TRA2B, PLAA, CFAP276, TTC14, TRA2A, PEX7, RPP25, ATP5PB, NECTIN2, GPALPP1, FAM174A, LTBP1, PIGM, FAM76B, TIMM21, PHF2, SLC43A2, E2F5, ANGEL1, ROBO4, KLHL24, ETV1, CALCOCO1, SRARP, GALNT12, TMA16, KRT25, ZNF655, TRIML1, DONSON, C18orf54, ZBTB43, MED4, DDX5, SH3TC2, SLC35E3, DPF2, ANKAR, CARMIL3, TFAP2A, GTF3A, ZBTB37, EHHADH, ZWILCH, MTBP, MAFK, GPR137, EIF2S2, GRAMD1A, TAFA5, MTHFD2L, TRPT1, HAO1, ZNF326, MATCAP2, ADSS2, ZFPM2, TFG, PPRC1, DNAJC16, SLC39A6, STK31, CSNK1G3, CDC123, SLC37A4, ALDH1L2, ZNF106, TMEM184A, MELK, ALAS1, SNRPB2, FKBP2, ZFYVE26, TH, MFSD6L, MICALL2, WTAP, SYNGR2, SEC61G, RAD51B, NAA60, BEND4, ZBTB34, ECPAS, TMEM184C, CADM4, UNC45B, NIP7, SPMIP4, JAK1, EPB41L4A, TIPIN, CTLA4, ARID5B, GLYATL3, SCYL2, PARP16, SIM2, EMX2, GCM1, ABCB4, KATNA1, ZNF786, MSH3, PERP, GORASP1, SLC25A45, TTC8, CCL1, SURF2, SNX14, DAZL, UTP6, ACACB, CYP11A1, IQCF2, SOS2, KCTD16, GTPBP8, CCN6, GFRAL, IL9, RAMP1, ZNF789, LYPLAL1, NDUFA10, RRS1, SAMD12, NCBP1, PIK3C3, ZNF24, ROBO3, SUPT20H, SPACA3, CA7, PGAM2, PRKG1, ARHGAP9, PLEKHH2, FUCA2, RRP1B, TSKU, MRPS28, COL14A1, CSN1S1, CKS2, DMAC2L, TOMM34, POC1A, PPCDC, TGFBRAP1, HCN2, MIPOL1, SLC28A2, TAMM41, MINPP1, SPINK1, IGSF5, CCNP, C4orf46, HOMER1, KIF5A, FAM229B, HAUS1, AVPR1B, SMC3, LAYN, TNNT2, KCNK4, ZCCHC2, IRX2, SLC8A1, TBX18, C11orf97, IRX5, WDR74, VIRMA, HOATZ, SACK1C, SNAPC5, KRT28, NLE1, TCP11L2, SCAND1, ESRRA, PDP2, TBC1D19, ZNF18, MTHFD1L, RIC3, ADAMTS17, FKBP14, TM2D3, HOXD11, IGF2BP3, MMP8, VTI1A, TMEM212, CACNA1E, COP1, HSPB7, GDF9, VCP, ARF3, FBXO34, L2HGDH, CSRNP1, PRXL2A, RPE65, VASH1, RAD51D, TMEM71, GGT7, TERF2, MTFR2, OR10D3, TMEM235, GSDMA, LIPI, ACACA, GLIS2, STARD6, C17orf78, ARHGAP1, AAGAB, BHMT, SLC7A8, CTNND1, NANOS1, TAF2, TRRAP, RWDD3, ARAP2, SCAMP5, RAE1, SHROOM1, COXFA4L3, PDIA4, COA7, DNM1L, FGF22, ZNF134, NPHP4, FOXO1, C6orf120, LINS1, DUT, MILR1, ATP5MC2, HOXD12, NNMT, ZNF239, YAE1, NDUFS4, RGS9, BCAM, SLC6A5, MMP27, IQCF5, CD302, SCRG1, NPVF, LYPD1, PPP2CB, OTP, TPM3, PSME4, MGST3, SNX25, PDCL3, CCR7, OCSTAMP, C16orf46, NUDT22, PARP3, DDIT3, ADAM17, CAP1, NXF1, OPN5, HES3, ZNF71, EXPH5, WDR12, DYDC2, ZSCAN2, RPRD2, SLC2A12, TCP1, GLRX5, ARHGAP27, DIXDC1, CLNS1A, ARHGEF16, STK39, EDIL3, AKR1B1, FSIP2, BAD, PCYT1A, PDE6D, TRAFD1, SPDL1, IL20RA, PAQR3, EXOSC8, NUFIP1, FKBP11, IQCF1, TACC3, MPO, POU3F2, TMEM130, LEAP2, BORA, EIF3D, OTUD4, ANKS6, RUFY2, PSMD3, LRRC3C, NUP210L, CALCR, HTR3B, ZC3HC1, MAP3K8, ABO, TRIM59, CPNE6, FSTL3, SPO11, TMCO5A, EXOC5, BDH1, GRSF1, IQGAP1, SECISBP2, RRP9, BNC2, TRPA1, SUCLA2, MMUT, NANS, MKKS, C2CD5, SLTM, ATOSB, GARRE1, HNRNPH3, VCAN, CRYZL1, SPATA19, TRIML2, KLHDC10, RHOG, RNF145, NDUFS6, MYOM1, ATG4C, EIF5A2, HEMGN, MRPL36, POLR3A, PREP, PREPL, FNIP1, DCTN2, EPHA3, CSTF3, RBM11, CD82, DIS3L, CSF3, FERD3L, SANBR, RPL7A, FNDC8, FANCL, PIK3C2A, AGR2, DNAJC10, COPS2, PAPPA, ZBED8L, IRX4, ELAPOR1, CKAP4, TTC7B, PRPF8, RNF207, CCNH, FOXN3, OLR1, CACNB2, PIK3C2B, LDB2, PLA2G12B, IKZF5, SRSF5, DYNLT5, ITGAL, FDXACB1, PAMR1, TEX15, WNT5A, THAP6, TUBE1, LGR4, ZWINT, SEC14L3, CEP95, CLDN12, SLC25A38, ADGRB2, DERA, COMMD1, ENY2, PXDN, AQP9, KIF20B, FER1L6, DNAJB14, GEMIN2, CEP128, HPN, GABARAPL1, SLC34A2, TADA2A, NADSYN1, VEGFC, PARD6B, CWH43, RCOR3, FANCG, SNAP23, SETD5, SDC3, HMBS, CFAP54, FKTN, CELA2A, DDHD1, NR2E1, USP28, ZC3H3, CARF, KCTD9, POLDIP3, REEP5, LIN54, TRIP11, TAAR9, NUP155, CAAP1, THADA, GNA13, COX6C, MAD2L1BP, YBX3, HNRNPR, TFF2, RBFOX2, EVX2, MRPL44, TMED7, WNT3A, PLAUR, SURF4, ARFIP1, RPL22, SPATA31G1, SURF6, ATAD2, SPESP1, RIOX1, RRP7A, MED19, CDKAL1, TEX47, RNF126, TRAPPC4, CAMKMT, BTG4, CEP55, PBLD, TFF3, TBX15, PSMD12, XPO5, TNIP3, HOXD9, PPP1R36, CPA6, NUSAP1, ATP5F1A, ZBED3, DENND10, EXTL1, STX7, KCNJ2, PDHX, WDR70, CA10, CYB5R3, CBLC, GTF3C6, HLCS, IQCH, MACROH2A1, GNAS, RPAP2, RCBTB1, BIRC5, DYNLT2, GUF1, CASP9, TYW5, TIGD5, ANKRD49, MIS18A, TSPAN33, MAP3K5, MEOX2, SERPINB6, PRR5L, EIF3A, CA13, DTNA, NSRP1, TMEM217, EMB, FGF14, SBDS, LGR5, PPP1R14B, LDB1, TDP1, ABHD14B, ZNF436, ZGRF1, DHCR7, IFIT5, PSTK, GTPBP2, AP5M1, ASTE1, ZNF470, EDN2, HCN1, BCLAF1, PREX2, MYZAP, MYL2, SUDS3, TRIM2, GALK2, KCNJ10, TIGD3, SLC25A47, SLC25A17, APIP, RSL1D1, CFAP20, PLSCR5, FBXO15, WLS, QNG1, MTERF2, CRYAB, TIMMDC1, POLH, ZYG11B, DPY19L1, SMIM31, C16orf90, CCDC148, FGF23, AFG2B, MRE11, OIP5, ZBTB44, CTPS1, APMAP, PSMA8, ESF1, AKT2, JCAD, TSHR, TMX2, DAW1, TSPAN19, CACNA2D3, ZBBX, ETNK1, EIF3J, ASB1, CRIM1, CNTN6, COPS7B, SLC29A3, RLIG1, MBD6, EXOG, MMAA, MMD, COX16, USP42, TMEM129, SLC44A3, ENPP6, PARP11, CNTN3, ALDH1A2, TMEM52B, CDC7, SATB1, MYLK4, PITX2, HOXB13, SEMA5A, SPOCK3, PLCB3, TFAP4, AFMID, ZNF621, F11R, MACROH2A2, NSF, SLC17A8, OLFML2B, ICA1L, SEC14L4, SLBP, RMP64, SS18, KCND2, ITSN1, AZI2, CHD1, PPT1, CD180, SLC10A1, STKLD1, FFAR4, PNN, FAM131C, MDM2, OIT3, ZNF688, SCGB3A2, SPIDR, ARL14EP, LOXL2, WASHC4, KRR1, TRIM66, DDX10, DDO, ZC3H11D, DEPDC4, SERPINB1, SURF1, COMMD9, TOM1L1, PLEKHD1, IRX3, PNPLA8, NAA25, TTLL11, GSDME, UBLCP1, ARL1, KIF27, SAMD9, KRT10, SLITRK3, ULK1, SOD1, SLC39A12, CTTN, SLC37A2, MZT1, ZNF32, MYOF, YWHAH, SLC25A29, ERMARD, ZNF408, TRIM32, CATSPERE, EFCAB12, PROS1, RIN3, CFAP141, GATM, PABPC1L, CHORDC1, SLC67A2, TOX, TBC1D22B, PCBP4, PRDM14, ASNSD1, SLC3A2, CDC42EP2, GOLGA4, ETFDH, DBNL, SLITRK1, GLMN, CEACAM20, ACAT2, NNAT, STOML2, SHH, C2orf69, CCDC172, INTS1, MRPL18, TCEA3, NEUROD1, PDS5A, ARL11, TICAM2, HOXD8, VPS54, ZCWPW2, ZNF619, SELENOH, GLRX2, RCHY1, FOXRED2, DCP2, CITED2, SYNE3, GSDMD, RIF1, SPAG4, TMX1, STX5, IFT74, PTPRD, CNBD2, PHF20L1, TSTD2, CLDN16, MGAT5, SUZ12, SMC5, GMNN, ASB7, LIPA, ADHFE1, RND1, PLA2R1, CSNK2A2, RPF2, NUAK2, PECAM1, ABHD14A, MRPL35, NUDCD1, NUP98, GNPDA2, EFNB2, EML5, ZC2HC1A, ARMH2, ENDOU, CASP8, OVGP1, MOCOS, AJAP1, NOX5, PAX6, PHLDA3, MSC, SCARF1, PSMF1, EML4, MROH6, C11orf52, TRIM71, PIMREG, POLRMT, C7orf25, RNF38, SFXN1, ZNF462, NAPRT, RNF146, AADACL3, GSPT1, PUS1, IAH1, IPPK, INS, IFNG, MTPAP, LAD1, KIF11, LMO7

Column: mmc4.xlsx-Di-SG_spe_boun_tpm_40k-symbol
Caption: Supplemental Table S4List of genes harbored in Un-SG- or Di-SG-specific TAD boundaries
Genes (372): RSPO2, ZBTB17, ATXN7L3B, CCDC63, RCVRN, TNIP1, GEM, SLC25A38, GFI1, ECHS1, LRRC9, RTN1, ZDHHC19, TICAM2, SPRN, ITGA9, MSX1, SBDS, GRAMD1A, ZFP36L2, TTI1, DACT1, MYF6, ZP4, YY1, RMI1, PTGER4, NFKBIL1, SLC51A, CLEC7A, HOXB6, KLHL5, FER1L6, ESRRG, RCE1, TBX3, KRTAP11-1, INHBA, GAN, SNORC, SMAD9, MAD2L2, TP53BP2, SERPINA6, MRPL35, SLC34A2, NRSN1, LRRC3B, MAP3K1, AHI1, ATP1B1, OVCH2, ANXA5, IMMT, CALY, NIPAL1, SSUH2, MYO1E, TMEM171, SCN11A, MCCD1, FZD5, HAND2, RASGRF1, PLEKHM1, RXFP1, EME1, FGF1, DAB2IP, SPMIP3, SERPINA1, PAOX, NPFFR2, TFRC, SLC27A6, MTDH, SGPP2, ST8SIA5, ZNF786, PPARGC1B, LSG1, LCP1, PACC1, SLAIN2, SRARP, EPHA8, DMGDH, SVOPL, LRFN4, GNE, MTURN, VSTM5, MMD, ST8SIA6, NUAK2, PTPN7, NPEPL1, MXI1, OLFML2B, CPNE6, CEP126, DPY19L2, ZNF428, SLC3A2, HOXA2, MRPL27, TRMT11, PRDM1, APELA, CMTM8, RBM19, FUCA2, ANKRD49, NEIL3, REN, RAD51B, MPZL1, EBF1, CRADD, SPOCK3, TBX20, HOXA1, ARHGAP27, HTR1F, CDAN1, SKOR2, MAIP1, CADM4, HTR3A, TMEM38A, TMEM92, ZBTB16, GRM5, GPR37, SLC1A2, NRL, POU6F2, EDAR, TCL1A, UBE2L5, SRSF12, FAM76B, PDCD4, ZNF239, ATRIP, GUCY1A2, ADAMTSL2, SLC6A5, TIAM1, KRTAP7-1, SRRM5, INSM1, DGUOK, SLC10A6, DCBLD1, MDGA1, SRC, POGLUT3, TTC7B, PKP2, SNTB1, ADRA1B, HOXD1, TET2, BCL7A, PHACTR2, HMG20B, ZNF792, KCNA6, UBL7, GRIN3A, NPNT, VASH1, CEACAM16, SPOCK2, FBXO6, SPATA46, FEM1C, ACSL5, MAP1B, ARL14, ITM2B, OLR1, CRACD, FBXO2, C11orf97, TYW5, DYNLT5, BMP4, ISL2, TMA7, SPART, MYMK, KIF2A, RAB32, KCNQ3, SLC16A14, SPACA3, HOXB4, SMC2, COX6C, PRLR, ALDH3A1, LRRC59, CCDC50, LIF, MYH7B, SH3RF1, BHMT2, ABCD4, NWD1, MFSD12, WNT3, EXOG, GSC, MRPS18A, HOMER1, GABRB2, LGI2, DHRS3, KRTAP8-1, SAMD13, SEMA7A, IRGQ, C8orf34, CEACAM19, TMEM156, WNT9B, XRCC1, SOX1, HPGDS, IPO5, SEMA3A, TMEM174, FBXO44, DLG1, GPR37L1, DDX6, SLC8A3, BCLAF1, ABCC2, MRE11, SNW1, TRPC4, CCDC51, SFXN1, SERPINB7, KCNE4, ARHGEF28, DIPK1A, ARL8A, DDX39B, FAM81A, NDUFAF7, ACSF2, ACTG2, BAMBI, WIF1, OTUD4, GSS, CARMIL3, RBFOX1, SLC47A2, TRAF3IP2, PREP, PM20D2, PDP1, CSNK1G3, ADCK1, RRS1, AIF1, FAT3, DOHH, TMEM123, MARCKS, CCNA1, SLC19A2, HOXB7, SHISAL2B, PCNX1, SH2D1B, PCK2, B3GAT2, ZFAND5, HOXB8, CLEC1A, FZD6, DHRS4, HERPUD2, TPM1, UNC5D, ADRA2A, SRD5A2, SAMD9, MTHFD2L, ADHFE1, HOMER2, DUSP14, KLF14, ETFA, SSX2IP, MYF5, PKNOX1, ROR2, TREX1, NKD2, JAK2, EMX2, RPGRIP1L, ZFYVE26, HHAT, SAYSD1, ZNF398, LTB, LRRTM3, SOD2, HOXB5, TNF, HOXA3, CTPS1, PHIP, ZNF576, ROS1, ISM1, NUAK1, RIC8B, FAM43A, KRR1, VCAN, OSM, SMIM7, TMEM52B, GABRG2, ABCG1, HOXB9, SUCNR1, ZNF32, FGF5, CYTL1, CST7, ANGPTL5, NENF, CCNH, BID, TMPRSS5, PITX2, PSMD12, B3GAT1, APOD, FHOD3, SHOC2, ETNK2, SMAD3, ANKRD44, BRD7, GNRH1, SHISA5, TEKTIP1, LTA, FUOM, CD180, VSX2, CEBPZ, DUT, NEDD1, AGXT2, CD44, DNAJC10, BHMT, FTO, ARHGAP31, HSPB7
